Source: Rummagene, which extracts columns of genes from supplementary tables. Genes are given as human symbols even where the study used another organism, and not in the table's order.

Genes (11): SACS, CEP290, ATXN2, ATM, FXN, FGF14, PRKCG, ATXN3, CACNA1A, GRIA1, CACNA1G
Column: biomedicines-13-02121.nxml-Table_1-Gene

Paper: PMC12467332
